Paper: PMC8417422
Source: Rummagene, which extracts columns of genes from supplementary tables. Genes are given as human symbols even where the study used another organism, and not in the table's order.

Column: Table_1.DOCX-0-Table_S1_Correlation_between_the_prognostic_glycolytic_genes_and_lncRNAs_in_bladder_cancer
Caption: 59 glycolysis-related lncRNAs were identified as differentially expressed in BCa tumors and pericarcinomatous tissues (**Supplementary Table 1**)  Click here for additional data file
Genes (27): ADH1B, ADH1C, ALDH1B1, AURKA, B3GNT3, CACNA1H, CDK1, CENPA, CXCR4, DCN, DEPDC1, GPC3, HDAC4, HMMR, IER3, KIF20A, ME1, NUP210, PAM, PRKACB, PRKAG2, SDC1, SDC2, SDC3, SPAG4, STMN1, TPST1
